Gene lists read by software from the paper's tables and supplementary files (Rummagene). Names were converted to human gene symbols, whatever the organism studied; row order is not kept.

Genes (39): ATP6V1F, CLASRP, PBX2, ZNF641, ARID4B, ZNF195, PCNX1, ATP8B2, LSM14B, PITPNM1, NUCKS1, CPQ, LCE2D, PRR14, COG5, MTF2, FASTK, UBE2E1, PEX2, HUWE1, CLPTM1, SLC45A4, ALDH6A1, GTF2A1, ZNF234, MAGI2, NLK, DNAJC7, TAF15, MED1, THOC2, IL7R, GLUL, HSPA1L, FBXW11, SAFB2, SUZ12, HOOK2, HINT3
Column: tp201732a.nxml--Gene
Caption: 1. Fifty-six genes showed a significant difference between healthy controls and BD patients (Supplementary **Table 2**)  Potential risk genes for BD identified in youth at high risk through a combined transcriptome and methylome analysisALDH6A1ARID4BATP6V1FATP8B2CLASRPCLPTM1COG5CPQDNAJC7FASTKFBXW11GLULGTF2A1HINT3HOOK2HSPA1LHUWE1IL7RLCE2DLSM14BMAGI2MED1MTF2NLKNUCKS1PBX2PCNXPEX2PITPNM1PQLC2L (C3orf55)PRR14SAFB2SLC45A4SNORA65SUZ12TAF15THOC2UBE2E1ZNF195ZNF234ZNF641

Paper: PMC5416675
